Paper: PMC9237391
Gene lists read by software from the paper's tables and supplementary files (Rummagene). Names were converted to human gene symbols, whatever the organism studied; row order is not kept.

Column: fgene-13-877656.nxml--Target_gene
Caption: 2 −ΔΔCt method with the normalization to GAPDH. All specific primers were shown in **Table 1**  Primer sets were used for the PCR assay in this studyKDF1RKITLGTGFACD14ABCG1HAVCR2GAPDH
Genes (7): ABCG1, TGFA, KDF1, CD14, GAPDH, KITLG, HAVCR2
